Paper: PMC9310683
Gene lists read by software from the paper's tables and supplementary files (Rummagene). Names were converted to human gene symbols, whatever the organism studied; row order is not kept.

Column: 41598_2022_15924_MOESM2_ESM.docx-2-Symbol
Caption: participants' answers to this questionnaire, the cohort was stratified into different study groups (Table **S1**)  Supplementary Information 2
Genes (34): ACTL6A ARID1A BAZ1B CARM1 CHAF1A COPS2 CREBBP CYP24A1 CYP27A1 CYP27B1 CYP2R1 DBP EP300 HDAC1 KAT2B MED1 NCOA1 NCOA2 NCOA3 NCOR1 PDIA3 PRMT1 RXRA SMARCA4 SMARCC1 SMARCC2 SMARCD1 SMARCE1 SNW1 SUPT16H TOP2B TRPV6 TSC2 VDR

Column: 41598_2022_15924_MOESM2_ESM.docx-3-Unnamed_2
Caption: participants' answers to this questionnaire, the cohort was stratified into different study groups (Table **S1**)  Supplementary Information 2
Genes (44): ACSL1 AGPAT1 ALOX5 BHLHE40 CAMP CD14 CD93 CDA CLMN COQ3 CYP24A1 DND1 DUSP10 FANCE FBP1 FHL1 G0S2 GLIPR1 HBEGF INSR ITGAM KLHDC8B MYO7B NDUFA2 NFKBIA PCTP PDCD1LG2 PNPLA1 PPARGC1B PSMB1 RTCB SERINC2 SLC25A15 SLC25A24 SLC37A2 SLC52A2 SOAT1 SPI1 SSH1 TBP TMCO6 TMEM37 WDR55 ZNF44

Column: 41598_2022_Article_15924.nxml--Gene_symbol
Caption: A total of 357 DMPs, corresponding to **2**  DMPs in the group of individuals taking vitamin D supplements and exerting high levels of physical activityDAB2COL23A1SOD3SKILPIN1cg24792289cg23244910GLI3C2CD4DRPH3ALRTN4RL1KIAA0319Lcg05964935NKX2-8NTMcg16668359NFIXcg20586840IQSEC1cg13100965
Genes (14): C2CD4D COL23A1 DAB2 GLI3 IQSEC1 KIAA0319L LPIN1 NFIX NKX2-8 NTM RPH3AL RTN4RL1 SKI SOD3

Column: 41598_2022_15924_MOESM3_ESM.docx-0-Gene
Caption: the group defined as "High" (n = 7) with "None" (n = 149, Table **S3**)  Supplementary Information 3
Genes (7): ACSS1 CD81 G6PC1 NSMCE2 SEC24A TMEM161B USP10

Column: 41598_2022_15924_MOESM3_ESM.docx-3-Gene
Caption: the group defined as "High" (n = 7) with "None" (n = 149, Table **S3**)  Supplementary Information 3
Genes (202): AADACL4 AARD AGRN ANKLE2 ANO1 ARHGEF10 ARID3A ARID5A ARRDC2 ASIC4 ATP4A ATXN2L BEND4 BLCAP CACNA1A CACNB2 CADM1 CATSPERZ CCL20 CDC50B CDH22 CDH3 CDK2AP1 CFAP251 CLIC3 CLYBL COL18A1 COL23A1 COL25A1 COLEC11 CRACR2A CRISPLD2 CSMD3 CSRNP3 CTBP2 DAB2 DAZL DLX1 DLX5 DMTN DNAJC24 DNMT1 DOCK6 DRC1 DYSF EGFL7 EMILIN1 ENOSF1 EPS8L2 ETFBKMT FAM110B FAM43A FNDC1 FOSB FOXI1 GADL1 GLI3 GNA12 GPC6 GPR85 GSDMA GSTA4 HHEX HLA-DRB5 HOXD13 HPS3 HPS4 HRH1 ICAM4 IGSF9 INPP5D IQSEC1 IRF2BPL ITGAE ITGB4 JAK3 KIAA0319L KLHDC7B KLHL6 LCA5 LGALS8 LHX5 LMO7 LPIN1 LRP5 LYPD1 LYPD5 MAML3 MAP3K6 MBP MC3R MMD2 MPRIP MTA1 MTARC1 MTMR3 NEURL4 NFATC4 NFIX NKX1-2 NKX2-8 NOX4 NR2F1 NTM NUAK1 NXNL2 NXPH4 OPLAH OR6P1 OR8J3 OSBP2 OTX1 PALLD PARP1 PARP15 PDE11A PEAR1 PFDN1 PHLDB2 PIK3AP1 PKN1 PLAGL1 PMEPA1 PPP1R13L PRKAR1B PRKCH PROCA1 PTPRU RADIL RASL10A RBM38 RERE RFX5 RNF39 RPH3AL RTN4RL1 RUNX1 RUNX3 S1PR4 SARM1 SCARA5 SCARF1 SDSL SEC16B SEMA6B SERPINB13 SFXN5 SGIP1 SGK1 SHPRH SIRAL1 SKI SLC12A8 SLC17A9 SLC1A2 SLC34A2 SLC38A10 SLC41A1 SLC43A2 SLC75A1 SLX4 SLX9 SNX19 SOD3 SORBS2 SPEG SPI1 SPTLC2 STAP2 STARD13 STAT5A TAPT1 TARS1 TBC1D3F TBX1 TCERG1L TCHH TENM4 TEPSIN TFAP2E TFCP2 THSD7B TIMELESS TIMP2 TKT TMED7-TICAM2 TMEM163 TOX3 TRAP1 TRH TRIM58 UROS WDR27 WIPI2 WNT6 WNT7B XRCC5 ZDHHC1 ZIC1 ZNF257 ZNF639 ZNF782

Column: 41598_2022_15924_MOESM3_ESM.docx-4-Gene
Caption: the group defined as "High" (n = 7) with "None" (n = 149, Table **S3**)  Supplementary Information 3
Genes (6): DPYS MPRIP NFIX PMEPA1 SPTLC2 TCERG1L

Column: 41598_2022_15924_MOESM3_ESM.docx-5-Gene
Caption: the group defined as "High" (n = 7) with "None" (n = 149, Table **S3**)  Supplementary Information 3
Genes (58): AADACL4 BEND4 BLCAP CATSPERZ CCL20 CDC50B CDH3 CFAP251 CLIC3 CSMD3 CSRNP3 CTBP2 DAZL DMTN DRC1 EGFL7 EMILIN1 ENOSF1 FNDC1 GADL1 GPC6 GPR85 HPS3 HPS4 ICAM4 INPP5D ITGAE LCA5 LGALS8 LYPD1 LYPD5 NFATC4 NKX2-8 NOX4 NUAK1 NXNL2 OR8J3 OSBP2 PARP15 PFDN1 PKN1 PLAGL1 PROCA1 RBM38 RUNX3 SGK1 SLC1A2 SLC34A2 SLC41A1 SPEG TFCP2 TIMP2 TRH WIPI2 ZIC1 ZNF257 ZNF639 ZNF782
